Paper: PMC9061762
Gene lists read by software from the paper's tables and supplementary files (Rummagene). Names were converted to human gene symbols, whatever the organism studied; row order is not kept.

Column: 42003_2022_3304_MOESM3_ESM.xlsx-Supplementary_Data_2-Supplementary_Data_2_Summary_of_co-expression_with_LAG3_for_proteins_identified_at_FDR_0_05_at_both_MESA_Exams_1_and_5
Caption: 0.05 (based on a Z-test from meta-analysis for the regression coefficient; Table 3, Fig. **1**)  Supplementary Data 1-15
Genes (570): ACVRL1, PLAUR, AMIGO2, TNNI3, APOB, NRXN3, KAT6A, PLXNC1, LMNB1, GDF11, SYNCRIP, PRDX1, TNFRSF8, TFF2, CXCL6, FGF12, JAM2, INSR, SPOCK1, HAVCR2, IDS, VIP, KDR, CFL1, EPHA1, KRT18, TSLP, EPO, PDE5A, ALDOA, FLRT3, EIF4A3, CD83, NRP1, KLK8, DCN, PRKCI, COL23A1, FYN, YWHAZ, ANGPT4, ADGRG5, DLL1, MRC2, ICOSLG, TNFSF15, KPNB1, NLGN4X, CST3, HMGB1, PA2G4, ADAM9, CPE, PON1, PDGFB, ROR1, SERPINA5, FLRT2, DNAJC19, EFNA2, DLL4, SIGLEC1, FCER2, KPNA2, CTSZ, CNTN2, PRSS22, PDE7A, RBP4, CFHR5, BCAM, FLT3, IL1R1, EPOR, EPHB4, IFNL1, IMPDH2, CD47, NME2, MAPKAPK5, NMT1, TFF1, CCL5, LGALS3BP, IFNAR1, MPO, NSFL1C, HSPD1, S100A12, SLITRK5, MICB, ICOS, EFNA5, LGALS9, SPHK1, CHRDL1, TAGLN2, FSTL1, CD48, TNFSF8, NTN1, MSLN, SPINT1, COL18A1, SERPINE2, ACVR1B, PTH, AK1, POSTN, CD55, MAPK1, WFIKKN1, NME1, PEBP1, IL10RB, PRKCB, FAS, CAMK2B, CD86, SIGLEC7, CCL18, SERPINA1, CFH, JAK2, CDC37, CLEC11A, SHC1, DIABLO, ESM1, TNFSF13B, PLXNB2, MMP17, PF4, SEMA3A, GNS, PGD, ADGRE2, CSK, CSNK2A1, IL2, SEMA5A, SRC, PKM, EPHB2, CTSB, MFGE8, CRLF2, SLAMF7, VTA1, CD109, FASLG, MCL1, SMOC1, RET, TPM4, CD59, DHH, TYRO3, GNLY, GPNMB, EFNB3, PDIA3, FCGR3B, B2M, PPID, LRRK2, EIF4G2, DBNL, PCSK7, FER, HAT1, BPI, PPIE, LSAMP, SFTPD, LPO, SELE, ALCAM, GSTA3, STC1, PTPN11, CRYZL1, BOC, CDH5, ENTPD5, KIF23, MAPK3, EEF1B2, CXCL10, EIF5, TGFBR3, TNFRSF19, DAPK2, SMAD2, DDX19B, NBL1, TGFBI, NACA, SMAD3, SIGLEC14, FGF10, TNFRSF21, MAPKAPK2, PRKCQ, NOTCH1, BMPR2, PTGS2, PLAU, BCL2L1, CD300C, BMP6, IL3RA, FGG, PSMA6, HSD17B10, NRCAM, SOD1, SPP1, CCL3L1, SERPIND1, HNRNPAB, RPS7, ANGPTL3, CRIPTO, IL6R, DPP7, IGF1R, TNFRSF9, GAPDH, CCL3, CASP3, CHKB, WIF1, BGN, SERPING1, CD200, NTRK1, RELT, FCGR2A, HBEGF, UBE2N, CPNE1, BST1, PDK1, BTK, PPIA, NR3C1, EIF5A, LAYN, LTBP4, STIP1, PRKACA, PROC, CLIC1, TEC, GPD1, POMC, FABP1, AREG, DSCAM, IL2RG, MSN, LGALS4, CCN4, UBE2L3, GRB2, SGTA, EPHA2, TNC, IL9, RSPO3, F11, SEMA3E, ANGPTL4, LRIG3, JAM3, MAPK14, UFC1, BMX, UCHL1, TFPI, TNFRSF1A, DNAJB1, LRP8, SKP1, SIRPA, TP53, CTSS, CD274, IL18BP, AIF1, BCL2, PGF, CD63, GAS1, AGT, ESR1, HNRNPA2B1, KREMEN2, TNFRSF1B, IGFBP7, USP25, CDC42BPB, IBSP, SLAMF6, NCR3, EFNB2, CCDC80, AKT2, MASP1, EDAR, HGF, ICAM2, FGF23, SBDS, PIK3CG, LIFR, MAP2K3, PLA2G10, SCGB2A1, CD5L, PRKCA, TNF, IL1RN, MBD4, TIMP3, EIF4H, CCL7, CCL4L1, PDPK1, LY9, AIP, ACE2, PPP3R1, UBC, OPCML, CDON, RGMB, NRXN1, SLITRK1, EFNA3, CXCL12, PDE9A, ADAMTS1, MAPK8, THBS1, SPON1, AZU1, ANXA6, NCR1, C9, SIGLEC6, S100A9, SECTM1, FAM107B, PTPN1, IL18RAP, SPARC, ING1, TLR2, FGF8, IFNG, SMPDL3A, ICAM1, CRTAM, LRP1, MED1, RAC1, KIR3DS1, TFF3, NTN4, CCL17, CYP3A4, GRK2, BCL2A1, MFRP, UBE2I, TACSTD2, LRPAP1, SNCA, TNFRSF18, MPL, WFIKKN2, CMA1, CASP10, IGF1, CDH12, NAPA, TPI1, CHST15, TKT, DCTPP1, RPS6KA5, ANGPT2, MAPKAPK3, DYNLRB1, IFNGR1, ISLR2, CLEC1B, CSF3, MET, PDXP, PTPN6, TPSB2, PDGFA, CD22, LIN7B, GFRA1, TEK, CD163, CCL25, HS6ST1, GFRA2, DKKL1, VAV1, STAT3, PGK1, FCRL3, BID, GP6, LUM, GRN, FABP5, CAMK2A, RPS27A, FGF4, ATP5PO, TBK1, PAK5, RSPO2, EPHA5, ENO1, CADM1, CX3CL1, CAMK2D, ENTPD3, PAPPA, LILRB2, VEGFA, VCAM1, EFNA4, CD244, IL4, GDI2, LGALS7, ARPP19, ARID3A, PPBP, PARK7, PPIF, FRZB, PDE3A, DCTN2, CNDP1, LEPR, CFP, MRC1, TOP1, METAP1, SUMO3, L1CAM, AKR7A2, CXCL8, MATN2, WNK3, ENG, RAC3, PES1, IL15RA, UFM1, COMMD7, FLRT1, SEZ6L2, H2AZ1, CD33, BAD, DPT, ROBO2, PAFAH1B2, LY86, NUDCD3, LYN, CA13, CSF1R, RPS6KA3, FGF6, IMPDH1, CADM3, STAT6, FST, HSPA1A, TPT1, IL27RA, COL8A1, THBS2, JAG1, NXPH1, IL11, OMD, SFRP1, RAN, GZMA, PDGFRB, UNC5C, CCL14, IL22RA2, NOTCH3, EGF, CD200R1, EPS15L1, SELL, IL6ST, FSTL3, HDAC8, TIE1, CXCL13, PAK6, ANGPT1, FGF16, STK17B, AGRP, CXCL5, IL18R1, YWHAB, SEMA6B, PLA2G5, CCL11, CNTFR, GSTP1, IL17RB, CNDP2, DUSP3, IL12RB1, FTCD, CXCL9, PDE11A, INHBA, CD40LG, MIF, SNX4, GHR, LYPD3, MDH1, EPB41, PDE2A, CCL19, CHGA, SEMA6A, ULBP3, PRDX6, LDHB, CAMKK1, S100A6, ACP1, CDH1, LYZ, C1QBP, HEMK2, BMP10, PDGFRA, SPHK2, APOE, CNTN4, HSPB1, HPGD, TNFRSF4, PLA2G2A, H2BC21, APP, CD93

Column: 42003_2022_3304_MOESM3_ESM.xlsx-Supplementary_Data_4-Supplementary_Data_4_Summary_of_co-expression_with_LAG3_for_proteins_identified_at_FDR_0_05_in_FHS
Caption: 0.05 (based on a Z-test from meta-analysis for the regression coefficient; Table 3, Fig. **1**)  Supplementary Data 1-15
Genes (610): DPT, FGF16, CX3CL1, FTCD, TNFRSF14, MET, MSTN, LDHB, IL17A, SNAP25, CXCL12, ACY1, CD200, DSC2, ING1, BCAM, IL36R, CD86, PRKACA, STIP1, IMPDH2, C9, TNFRSF17, TFF3, MMP14, ICOS, SPINT2, FABP1, MDK, FCGR3B, RGMA, PDE4D, CDH12, CAMK2B, INHBA, DCTPP1, IGFBP7, CDNF, PLAUR, ADCYAP1, MAPT, CCL3L1, CHGA, TFPI, CXCL9, FGF19, AIP, TNFRSF1A, F10, TNNI3, UCHL1, IFNG, C1QBP, PLG, CTSB, C6, MFGE8, PF4, LIFR, CD40LG, FGF4, PRL, ZAP70, LYPD3, UNC5C, NCR3, TK1, EPHB2, TGFBI, FAM107B, PDGFB, TAGLN2, CCL3, CCL28, ERBB3, CPE, RTN4R, CAMK1D, FGF8, CD300C, PDE3A, ISLR2, TPI1, PRKCZ, WIF1, CCL4L1, STAT1, EFNA5, CPNE1, CD63, IGF1, AKR7A2, THBS1, KLK8, HPGD, IL4, SOD2, ANGPT2, CA4, BCL2A1, KIR2DL4, ICAM1, SOD1, SPINT1, C3, MRC2, CRYZL1, GREM1, CRIPTO, STK16, WFIKKN1, CHST2, RNASEH1, PRSS22, EREG, CCL13, NCR1, PDXP, B2M, CD59, LUM, GOT1, ADAMTS1, CADM1, FCN2, TMPRSS15, BTK, PRKCB, BCL2, DKK4, UBE2N, CXCL13, IFNL2, NTN4, NOTCH1, MATK, ABL1, CXCL6, TNFSF12, PES1, EFNB2, SEMA3E, KLK4, TEC, ADAM9, TIE1, MMEL1, CYP3A4, CAMK2A, NSFL1C, CRLF2, SEMA5A, UBE2I, PLAU, CSK, CXCL8, PDGFA, SIGLEC7, MRC1, GRN, PLXNB2, SPOCK1, OLFM4, MAPKAPK3, CCN6, SELE, IL34, IFNL1, RELT, CD33, BCL6, MAP2K2, CD274, CSF1R, ETHE1, CD48, GCG, PTPN6, MIA, DIABLO, MCL1, CST2, CFL1, TNFRSF8, DNAJC19, DCN, TNFRSF1B, CLIC1, VIP, HSPA8, COL23A1, METAP1, HMOX2, NME2, RBP4, TSLP, PIANP, LRIG3, SPP1, YWHAB, CCL22, CCL14, ACP5, EFNA2, CFC1, DBNL, DNAJB1, IL12RB1, TEK, LY9, GPNMB, IL6R, CAMK2D, NLGN4X, UNC5D, LY86, CTSG, EIF5, RPS6KA5, FUT5, LEP, LMNB1, NBL1, CDON, TPM2, FAM107A, RPS7, IL15RA, EIF4H, CTSS, IGFBP1, LAYN, CST5, LRRK2, LGALS3BP, TKT, SEZ6L2, JAML, NTRK3, UBE2L3, CSF2, EPHB4, IDE, VCAM1, TYRO3, NOG, SERPINA5, ADGRE2, ENPP7, ANGPT1, TNFSF8, SERPINE2, FUT3, IL17F, AREG, TNFRSF10B, SIGLEC14, AZU1, GAPDH, VTN, HAT1, CCDC80, CD84, HP, LTBR, CHRDL1, APP, IL3RA, CCL7, PIGR, IL2RG, GSTA3, TNFRSF21, PTK6, DSC3, LCORL, HTRA2, LILRB1, SERPIND1, GPC5, FGF20, NME1, UBC, EFNA3, TOP1, SCGB2A1, CXCL11, POR, CFI, CA13, TIMP3, SPARC, BDNF, DUSP3, BSG, THBS2, CTSZ, LYVE1, SERPINF2, TNFSF13B, SHC1, CFP, F3, PCSK7, GFRA1, FLRT2, PTH, FLT4, BST1, FABP3, EIF4G2, TNFSF4, ITIH4, SYNCRIP, LRPAP1, CMA1, SEMA6A, UFM1, PPBP, PDE11A, AGRP, SFTPD, MMP8, CDH1, CD47, DPP7, HS6ST1, LSAMP, GNLY, TPSB2, ALCAM, SIGLEC1, CRELD1, BAD, FCER2, IL22RA2, AIMP1, HBEGF, PIM1, WFIKKN2, SGTA, IL6, IL6ST, VEGFA, EGF, IL11, GNS, EHMT2, YWHAZ, FRZB, TNC, JAM2, GSN, KLK6, PRSS3, GRAP2, H2AZ1, ICAM2, CLEC7A, CCL1, PAK5, CD200R1, CASP10, NAPA, BPI, PON1, S100A12, FSTL1, KLK12, IL1RN, CST3, FOLH1, ICAM3, IL13, DSCAM, IFNA7, SNRPF, COL18A1, HMGN1, ANP32B, CCL11, TNFRSF9, CXCL10, VEGFD, PDCD1LG2, CDH5, CXCL16, TNF, MPO, SLAMF7, PRLR, NRG1, AGT, FGFR3, GPC6, IGFBP6, SPON1, SIRPA, ESAM, KPNA2, TNFRSF4, EDA, SHBG, NMT1, CNTFR, NRCAM, CD163, PAPPA, VSIR, PROC, FN1, A2M, MMP1, SIGLEC6, PPIA, AIF1, DHH, SPTAN1, EPB41, SST, LPO, FLT3, BOC, BMP6, PPA1, CLEC11A, C5, SRC, APOA1, RARRES2, CNTN4, SECTM1, LGALS9, NRXN3, CAMKK1, GZMA, IGFBP4, S100A4, FABP5, IGF1R, CHST15, CCL25, SEMA6B, IL18BP, LRP8, EFNA4, CNTN2, FAS, OMD, KLRK1, C1R, KRT18, PA2G4, IL27RA, ADIPOQ, SMPDL3A, IL1R1, FCN3, CD70, CCL18, IGFBP2, EEF1B2, AMIGO2, CRTAM, MED1, MASP1, PLK1, JAG1, SELL, SIGLEC9, COMMD7, MMP16, SERPINA1, FGF10, STAT6, MIF, EPHA1, SCARF1, RSPO2, DLL1, MSN, FGF6, MAPK14, EPO, PTHLH, IL17RC, ICOSLG, CAT, HNRNPA2B1, F11, PSMA6, TNNI2, CDH6, MBD4, CCL20, LYN, IBSP, TPM4, RPS6KA3, LILRB2, CLEC1B, POSTN, ENG, PRTN3, PRKCA, EPHA2, TNFRSF11B, CD109, ANGPTL3, RAD51, MATN2, ISG15, PLA2G5, ULBP3, SNX4, STUB1, ANXA6, NPPA, TIMP1, SLAMF6, NGF, CCL21, CAMK1, PRKCD, RPS3, MICA, CSF3, CD93, NR3C1, PTPN1, FGF5, TP53, STC1, CA7, PDPK1, GFRA2, EPS15L1, MICB, POMC, TNFRSF19, STAT3, CA10, ARID3A, PDIA3, PDE5A, CXCL1, SOST, APOL1, ACP1, SUMO3, TGFB2, SBDS, KREMEN2, PRKCI, ANGPT4, PRDX1, YES1, FLRT1, IL24, MFRP, EDAR, ROBO2, NRXN1, PLXNC1, LYZ, RAC1, APOE, IL17RD, MMP12, SLITRK5, HAVCR2, CCL23, CFH, MSLN, FER, HGF, SERPINA10, CD5L, IL18R1, LGALS7, TPT1, CFHR5, GPC2, FGFR1, TNFSF11, HEMK2, FGF7, ERAP1, INSR, DLL4, FSTL3, HAMP, NPPB, TNFRSF6B, IL7, CDKN1B, PAK3, CSNK2A1, FGF12, EIF4EBP2, VAV1, PSME1, FYN, PYY, CTSH, PPIF, IL23R, CCL5, INS, F2

Column: 42003_2022_3304_MOESM3_ESM.xlsx-Supplementary_Data_10-Supplementary_Data_10_Summary_of_association_with_HDL-C_in_FHS_for_LAG3-associated_proteins_demonstrating_FDR_0_05
Caption: 0.05 (based on a Z-test from meta-analysis for the regression coefficient; Table 3, Fig. **1**)  Supplementary Data 1-15
Genes (85): TIMP3, MIF, SIGLEC14, CXCL10, HPGD, IL27RA, CASP10, UBE2I, EFNB2, CD48, TPI1, SCGB2A1, EFNA4, CFP, CD109, TEK, PLXNC1, CD93, CCL25, LY86, TKT, TNFRSF4, WIF1, BCL2A1, LRIG3, CSF1R, LSAMP, EFNA2, SLAMF6, CXCL13, OMD, TPT1, FCGR3B, THBS2, CNTFR, DCTPP1, CA13, IL18BP, LGALS3BP, B2M, IGF1R, CTSS, CFHR5, CTSB, TNFRSF1A, CDH5, TNFSF8, GPNMB, CXCL12, NTN4, WFIKKN1, EGF, GFRA2, BST1, IL18R1, TNFRSF1B, IBSP, CST3, IL15RA, VCAM1, PTPN1, DPP7, CD200, LGALS9, GNS, NOTCH1, EPHA1, LGALS7, SIGLEC7, JAG1, GZMA, HAVCR2, RELT, NRCAM, TNFSF13B, GFRA1, BCL2, FCER2, DLL1, CLEC11A, CCDC80, UBE2N, CD163, IL22RA2, FRZB

Column: 42003_2022_3304_MOESM3_ESM.xlsx-Supplementary_Data_12-Supplementary_Data_12_Summary_of_association_with_all-cause_mortality_in_FHS_for_LAG3-associated_proteins_discovered_at_FDR_0_05
Caption: 0.05 (based on a Z-test from meta-analysis for the regression coefficient; Table 3, Fig. **1**)  Supplementary Data 1-15
Genes (18): NOTCH1, CXCL13, IL18BP, CSF1R, WFIKKN1, TNFRSF1A, SIGLEC7, ANGPT2, OMD, CYP3A4, CST3, CTSB, THBS2, TNFRSF1B, CD48, LRIG3, PLAUR, B2M
